Paper: PMC5324328
Source: Rummagene, which extracts columns of genes from supplementary tables. Genes are given as human symbols even where the study used another organism, and not in the table's order.

Column: 12864_2017_Article_3564.nxml--Down-regulated_in_abdomen_vs_gluteus
Caption: In the microarray analysis, 4**2**  Differential gene expression between abdominal and gluteal adipose tissue depotsGeneDMRT3HOXB8HAND2PDZRN4TBX5PCDH7ALX1PCLOALDH1A1NNATFGF10UNC5CCDH12RSPO3NR2F1HOXA5IRX2COL4A5ZNF711C19orf71FOLH1BLRFN5TSGA10FGFR2SLC14A2CPXM1PITX2HOXA3ARRDC5TNFRSF13CWDR66HOXB7FOXP2KCND3IRX1SKAP2ADRB1CXCL14VEGFCPCDH9SLC5A3HOOK2
Genes (61): GRID1, MKRN3, CRIP1, ATP1B2, CDHR4, P2RY6, CIMAP1C, PDIA5, CSRNP3, ZIC4, FOXD1, SRPX2, ITIH1, SAMHD1, TPPP, SYT15, ZNF461, RIMBP3, FNDC1, TNNT3, COL14A1, SHOX2, GRIN2C, KRT222, HORMAD2, OLFM4, SIX2, SGMS2, EFHD1, ZNF154, SIM1, SCCPDH, RYR3, TIMD4, NR4A3, KCNE4, BMP5, CACNA1H, CALML4, PITX1, ENDOG, CAB39L, PRG4, ITGA10, SLC16A4, TAGLN, LYVE1, MARCO, CLEC3B, DYNLT4, ULK4, SERPINE2, BATF3, MAMDC2, LHX6, TPO, FAM181B, MYH11, TBX15, PDLIM3, KIR2DS4

Column: 12864_2017_Article_3564.nxml--Unnamed_3
Genes (28): FGF10, KCND3, SLC14A2, ZNF711, ALDH1A1, DMRT3, RSPO3, IRX2, FGFR2, CFAP251, ARRDC5, PCDH7, HAND2, HOOK2, PDZRN4, LRFN5, ALX1, CDH12, TEKTIP1, SLC5A3, CXCL14, IRX1, TNFRSF13C, PCLO, NNAT, UNC5C, TSGA10, CPXM1
